Paper: PMC5378734
Source: Rummagene, which extracts columns of genes from supplementary tables. Genes are given as human symbols even where the study used another organism, and not in the table's order.

Column: 11060_2016_Article_2363.nxml--Variable
Caption: IRB review, with some countries already including patient data upon approval. As of April **2**  Genetic characteristics of patients with available tumor material (n = 94)BiopsyAutopsyH3F3AH1H3BH1H3CH1H3IWild-typeACVR1TP53ATMPIK3CAPIK3R1MET
Genes (7): TP53 MET H3-3A PIK3R1 ACVR1 ATM PIK3CA
